Gene lists read by software from the paper's tables and supplementary files (Rummagene). Names were converted to human gene symbols, whatever the organism studied; row order is not kept.

Genes (9): IL27 TNFSF11 IL18 TNFRSF11A IL10 IL6 CSF1 IL17A IL15
Column: fimmu-09-00657.nxml--Cytokine
Caption: various subsets of T cells in the development and progression of osteoporosis. Both CD4+ (Th**1**)  Role of various T cell cytokines in osteoclastogenesisInterleukin (IL)-4IL-6IL-10IL-15IL-17IL-18IL-23IL-27MCSFIFN-γOsteoprotegerinRANKLRANKTNF-αTransforming growth factor beta

Paper: PMC5895643
